Paper: PMC12176198
Gene lists read by software from the paper's tables and supplementary files (Rummagene). Names were converted to human gene symbols, whatever the organism studied; row order is not kept.

Column: pone.0326199.s004.pdf-0-PC1
Genes (3): PCSK7, PCSK9, PCSK5
